Paper: PMC7885926
Source: Rummagene, which extracts columns of genes from supplementary tables. Genes are given as human symbols even where the study used another organism, and not in the table's order.

Column: 1e5ebed5759bb54ed1d146b1.docx-0-Genes_human
Caption: ACE2 mRNA and protein in 2D cultured PLCs compared with cultured human neural precursors (**Extended Data Fig. 1a**)
Genes (7): PDGFRB, AQP4, ANPEP, CSPG4, ACE2, ISG15, RNPC3
